Paper: PMC10632403
Source: Rummagene, which extracts columns of genes from supplementary tables. Genes are given as human symbols even where the study used another organism, and not in the table's order.

Column: 41419_2023_6240_MOESM4_ESM.xlsx-Sheet1-Gene_names
Caption: fibroblasts incubated with condition medium from Met-5A cells (Fig. 4A and Supplementary Excel file **1**)  Supp Excel file
Genes (1111): FBN2, NAP1L1, ABCD3, SPTBN2, GLYR1, H1-5, ATP12A, H4C1, EPRS1, COTL1, CAMK2D, KRT2, HNRNPA3, DHX15, CLIC4, PLOD1, PDCD11, PSMC6, GOLGA2, RPL23, NDUFB6, ARHGAP1, RALGAPA1, LSAMP, BANF1, PRPF40A, HSPA5, ARL2, SMARCB1, SAFB, CTSB, TAGLN, KIF5B, NAA15, CEBPB, MDK, TRA2A, PFN2, PLAU, TMED10, IQGAP1, SCARB2, TUBA1B, MAP1A, MXRA8, DOCK7, FLII, STXBP1, SEC61A1, SNX3, ARPC5L, NDUFV1, ADH5, MTDH, VWA1, RAD21, NDUFA10, CARD19, RPL12, LAMP1, KIDINS220, ANXA6, CNN2, LMO7, GNAS, GNG5, SNTB2, SSR1, MPRIP, PKM, CPT1A, LMNB1, DDX5, ACSL3, TAGLN2, NQO1, DYNC1I2, NAMPT, COL5A1, RAB29, HSP90AB1, SPTLC1, RPL21, HYOU1, RPS4X, COX6B1, CHCHD6, YWHAB, RTTN, DCN, HNRNPK, LDHA, PRPF6, PRDX6, NCOR1, TOMM22, CKAP5, STOML2, DDX27, GNB4, NDUFA7, SUPT16H, MMP2, SLC39A7, RPL13, TSPO, MLF2, SLC25A12, NDUFB5, SON, ARHGDIA, EIF3D, EEF1G, FKBP10, DDX23, CLTA, AK5, DDX17, ILK, ACSL1, ATP5MK, PARP4, RRS1, DDX6, HADHB, RSL1D1, SRSF10, MATR3, COPG1, PLP2, TPP1, DDB1, SPARC, DHX9, VDAC2, GDF15, RRP1, SRSF7, RPL10A, H2BC11, RHOC, BSG, TOMM70, RMDN3, LIMA1, WLS, NHP2, SLC35F6, NDUFB7, SNRNP200, OSBPL8, LAMTOR5, SEC22B, LARS1, HADHA, AHNAK, RPS25, RPL8, OCIAD1, ADSL, MAGT1, ITGA5, SLC25A11, P4HB, PRKRA, ARPC3, MYL6B, PRPF8, FBN1, GPC1, RPS19, ATP5PB, RIPOR2, ALDH2, HNRNPA0, RTN4, CNP, COL1A1, CARS1, ANXA1, RPS4Y1, H1-0, GRN, NTMT1, CTHRC1, RPL22, HSD17B12, OTUB1, VARS1, ERH, MMP14, FBLN2, RAB1B, HTRA3, RPS6, RAB21, PTMS, NDUFS8, CXCL12, FAP, RAB34, HMGN4, MTCH2, SLC35B2, APP, ARHGEF18, FARP1, SUN1, RPL14, PTDSS1, RPL32, FST, OSTC, SPTBN1, PCDHGB7, SRSF3, CCT7, ACSL4, KTN1, NDUFA2, TRIM28, H1-10, ATP5MF, HSPA4, COL6A2, LAMC1, ACTB, MGST1, HTRA1, PPP2R1A, AIMP1, PALM, STX5, RPS12, PRSS23, RPN1, PDCD6IP, CCT3, TKT, PXDN, COMT, G6PD, RRAS2, MYBBP1A, COL6A1, NARS1, THRAP3, SFXN1, PRKAR1A, TCIRG1, APRT, MGST3, PRDX1, DPYSL5, EWSR1, CSE1L, MRPL13, PCDHGA7, PCDHGB5, LOXL1, MACROH2A2, EIF2S1, FXR2, AGK, RPL29, CFL1, AP3B1, EEF1E1, EIF2AK2, PDHA1, TXNDC5, COL3A1, SEC13, ATP5MJ, FGF5, TAPBP, LRP1, SNRPG, SRPRA, RPN2, PRKCA, FGL2, PPIA, RHOA, FN1, VCAN, GNG12, PES1, CDC42BPB, THSD4, PFN1, LTBP4, EMC8, FXR1, RPS7, PDHB, TUBB3, MAP4K4, CCT6A, RPLP2, SDCBP, LMF2, FLNA, BST1, ESYT1, SVIL, RPL10, NDUFA9, MRPL38, MOGS, SSBP1, QSOX1, STT3A, COX20, HSPB6, ADAMTSL1, TRPA1, DBN1, NTM, ASPH, SUCLG2, MVP, PGM3, YWHAZ, HLA-B, ACTG1, RBM14, SRP68, NOP58, RPL15, DLST, GNAI2, SRP14, G3BP2, HGF, TMED9, CCT8, PHB1, TRPV2, MYL9, ADAR, RPS14, UQCRC2, HDLBP, TOR4A, WIZ, SYNE2, COL8A1, MYH10, NOP56, APMAP, AFG3L2, RPL37, CSPG4, TMOD3, TOMM5, SND1, RPS24, RPL3, RPS2, HNRNPUL1, BASP1, TGFB1I1, NEK9, PCDHGA10, IGF2BP2, HSPD1, RPL30, SLTM, SMCHD1, RUVBL2, NDUFB1, TFAM, ASCC3, SPATS2L, COL6A3, PPP1CB, SMC1A, CHCHD3, EBNA1BP2, RFTN1, TBL2, LMNA, SMARCC2, LAMTOR2, HACD3, ITGB1, MYH14, AIFM1, SLFN5, RPL6, ITGB6, FAM120A, PHLDA1, ATL3, SLC14A1, RAB5B, RCN3, MCU, RPL23A, LPAR1, COPB1, RPL19, SAP18, RMC1, RNF213, HS2ST1, PLAT, SRP72, MYLK, YWHAQ, ANXA5, CORO2B, SFPQ, RARS1, ETFA, ATAD3B, H3-3A, CDH13, EPPK1, RPS23, GNB2, COL15A1, RPS5, CS, GPX8, PRDX5, RPS13, P4HA2, MYO6, NDUFV2, SERPINH1, TGFBI, LOXL2, DDX18, STAT1, RTCB, KPNB1, LGALS3, EIF4G2, UTS2, HNRNPM, ADAMTS1, RCC1, USO1, IARS1, UPF1, NUP93, TUBB4B, HLA-A, NSUN2, SF3B2, WNT5A, TPI1, CYC1, RBM3, NSF, PRSS12, DDX50, TUBB, MAP1B, RPL31, ATP6V0A1, MMP23B, XRCC5, CIBAR2, P3H3, CRTAP, COX7C, DDX21, GLG1, HNRNPA2B1, RPL28, EIF6, RAN, RAB8A, TOP2B, LRRC17, ATP6V1G1, NEXN, IKBIP, UTRN, TMEM201, PAFAH1B3, HSPA9, UQCRC1, TPM4, PPIB, IMMT, COL1A2, HSPB1, ADAMTSL4, IGFBP7, CANX, NDUFB11, HMGN2, PRPF31, BAG2, INF2, HNRNPH1, ATP13A1, SLC25A13, PRNP, FGF2, CSRP2, RTRAF, TMEM109, MXRA5, DYNC1H1, EXOC4, RPS15, COL18A1, RPL35A, HNRNPL, COX5A, SVEP1, RAB13, RND3, PSMD11, HMGA1, PRKAR2A, HNRNPR, DDOST, IGF2BP1, KANK2, RCN1, MAGED1, RPS9, RPL36, NONO, RAI14, H2AC21, NPEPPS, LPCAT1, SAMM50, TRAFD1, HMGN1, RPS3A, ATP5MG, CAPZA1, GTPBP4, SNRPF, CENPV, SPECC1, TOMM40, RPL27, RPS28, RALY, GPX1, MACF1, NDUFB4, NES, FAT1, PGK1, CD59, PSMC2, RBFOX2, TRIM25, CAPZB, FKBP9, SLC25A1, RCN2, SCP2, RAB18, PLAC9, PGRMC1, PABPC1, EFEMP2, CCT2, HSD17B11, RPS15A, SMS, MYH9, CDC42, MRPS5, ACADVL, LRP8, RHOG, UQCRQ, MAMDC2, S100A13, ACLY, WNT5B, GPC6, RNH1, SLC34A3, ATP5F1A, ATP6V0D1, RPL35, DERL2, MRPL15, SRPX, SMC3, RPL5, GAA, RHEB, TIMP2, UGDH, RPS10, NDUFS5, GPSM2, MYADM, LASP1, SLC25A3, RPL36A, ALDOA, ATP5F1D, RACK1, TCP1, MATN2, RER1, CAPRIN1, CAD, MYOF, ACTR3, RO60, GCN1, RAB8B, WDR1, SFXN3, POLR2L, CEMIP, RPS18, MBOAT7, GSN, COPE, CBX3, ARHGAP17, DYNLL1, EMD, ATP5PO, TIMP1, TARDBP, NOP2, MSN, GLIPR2, HNRNPU, MAP7D1, LRRC59, CDC42BPA, MFGE8, NDUFA11, TRA2B, DCTN1, PTN, TPM1, CTNND1, LACTB, DDX1, HSP90AA1, RPS20, NDUFA13, GLB1, TRIO, RPS17, DNAJA1, TPT1, NID1, NDUFB2, PFKL, S100A6, ATP2A2, TUBB8, COX5B, TMED7, HSPH1, VAPA, YBX1, SQSTM1, PCDH18, SRPRB, TMEM50A, FHL2, NNT, IDH1, RPL18, PSMD6, SSRP1, DPM1, ACOT7, RAB35, RPL7, PRDX2, F13A1, MYO18A, VCP, NPM1, CD44, PTGES3, NT5E, COL12A1, CD81, PLPP3, CKAP4, UFL1, SSR3, VCL, AP3D1, LTBP2, RPSA, ANPEP, UACA, PAFAH1B2, HSPG2, PHGDH, PSMD13, UQCRH, ACTR1B, CALM3, COX4I1, YWHAG, GALNT2, RPL7A, HBA1, CAPN2, CAVIN2, SPATA9, PPP1R12A, THY1, SEC11A, GSTP1, TNPO1, FLOT2, BCAS2, H2BC15, TMPO, CAVIN1, WARS1, PARP1, TOP1, HDGFL3, COL16A1, VPS4A, TMEM43, CCT5, GOLIM4, RPL9, PDCD6, CLIC1, ABCF2, RPL17, CCN1, RPL34, BAZ1B, COX6A1, RPS29, QKI, ARMC5, CDC25B, RPS11, DPYSL2, RPL24, DARS1, GALE, RPS8, ARHGEF2, ECM1, MRPS31, MECP2, DDX49, U2AF2, DDX3X, DECR1, HNRNPH2, PCOLCE, LTBP1, SUB1, TMEM135, LAMA4, LMAN2, RRAS, RAB3B, CBX5, NDUFS6, H2AX, DNAJC11, CTSK, PSMD5, MYO5A, MAP4, AGRN, DDR2, RPLP1, TRAM1, ITGAV, UCHL1, MFF, RBM28, PHPT1, CHTOP, FHOD1, PRDX4, OSBPL3, RDH11, EIF2B4, SYNPO, WFS1, COPB2, ARHGEF1, RAB10, LMNB2, HNRNPUL2, GET3, ARCN1, ACTN4, IGF2BP3, FIP1L1, GJA1, NDUFB3, PCK2, FAU, RAB5A, PDIA3, COPA, KIF2A, ATP5PF, SURF4, ACIN1, CSNK2B, MME, PLOD2, SRP9, CTSC, CSTB, MDH2, H1-3, P4HA1, EEF1B2, SLC25A24, CD9, FOXF1, DEK, MYH11, CAVIN3, LGALS8, TGM2, XRCC6, TLN2, LRPPRC, RAC2, MIF, HNRNPF, MACROH2A1, CPZ, HMGA2, BCAP31, PGD, SEC61B, GALK1, VKORC1, LMAN1, LAMB1, HNRNPH3, H1-1, PTK7, STUB1, TECR, SNX6, CALU, PSIP1, ITM2C, CD47, SFRP1, DNAJA2, GTF2I, MYO1B, LEMD2, SNX18, NID2, COXFA4, ANGPTL2, PTTG1IP, SH3BP4, PRPF19, PPP2CA, NDUFA5, KARS1, CD109, GANAB, AARS1, NSDHL, RPS16, MYO9B, NDUFS2, PBXIP1, UBE2M, SRSF9, SEC23A, P3H1, SUN2, CMAS, HNRNPD, SNRPN, SMARCA5, AEBP1, PSMD2, MICOS13, OGDH, COL4A2, TRIOBP, SUCLA2, ATP5F1B, CLTC, LAMTOR1, CAPN5, COL5A2, RPS3, NDUFB8, SYNCRIP, NDUFS3, CHMP4A, HSP90B1, EHD2, EIF3I, BRIX1, NSA2, SSR4, H1-2, FTL, ACTR2, YWHAE, SHMT2, TUBA1C, CYB5R3, S100A11, CNN3, HSD17B10, STOM, PSMC4, RPL4, PDLIM7, FDXR, MTCH1, PSMC5, KHDRBS1, VAT1, ARPC1B, IFI16, CYB5B, AP2M1, ARF6, ATP5F1C, RABL3, ALYREF, VDAC3, HK1, HP1BP3, ECHS1, SLIRP, TPM3, ILF3, CDC5L, SOAT1, AP2A1, CSRP1, RPL18A, CLU, CAPN1, PFKP, TOR1AIP1, HSPA8, GNB1, VIM, PGRMC2, LUZP1, RPL36AL, PAFAH1B1, SLC25A5, ERGIC1, IPO7, DKC1, DSTN, MYL6, RAB23, TSLIG3A, TUBA4A, ERP44, DBNL, H1-4, FTSJ3, ITGA2, GNAI1, MRPS22, NUCLEOLIN, ACOT9, RUVBL1, HEBP1, ARPC4, PFKM, RAB5C, UBTF, CAP1, DPP4, CNTNAP1, ATP5ME, PRMT1, VPS35, FSCN1, RAB7A, EMILIN1, RAB2A, RPL27A, ABCC1, COLGALT1, KHDRBS3, SNU13, ERLIN2, NDUFS1, CSNK2A2, PRKDC, LAMA5, ATIC, FLOT1, HIGD1A, COX7A2, RANBP1, G3BP1, VDAC1, H2AC6, H2BC21, PLEC, CCT4, MICAL1, IGFBP5, S100A10, RBM39, ENDOD1, EFTUD2, TSC1, RAP1GDS1, STT3B, EEF2, TNC, ATP5PD, PHB2, MT-ATP6, GAPDH, SERBP1, CACNA2D1, FASN, ERLIN1, DSC2, COL11A1, RPL37A, FBLN1, COL2A1, TLN1, FLNC, ENO1, SPTAN1, IDH2, COX6C, NDUFA8, PDE5A, NDUFS7, PCBP1, CALR, MAPK3, NDUFB10, ACTN1, CKB, LGALS1, AKR1B1, MT-CO2, CPNE1, FKBP8, NUMA1, MT-ATP8, MTHFD1, ACTR1A, SRSF1, ATAD3A, PDIA4, LOXL3, ALDH1B1, BGN, COL4A1, IMPDH2, AIMP2, GFPT1, MOXD1, RPL13A, EEF1D, SUCLG1, PDIA6, TUBB6, SEC62, ABHD12, RBM12B, PHLDB1, SPON2, CAPNS1, STAT2, MYO1C, TMOD1, PLGRKT, PSMC1, SNRPD3, LRRK1, CAPZA2, RPL11, RRBP1, MRPL47, H2BC3, NDUFB9, UBA1, TUFM, RP2, CAV1, SQOR, SF3B6
